Source: Rummagene, which extracts columns of genes from supplementary tables. Genes are given as human symbols even where the study used another organism, and not in the table's order.

Genes (5): BCL2 CASP3 DDIT3 GAPDH XBP1
Column: v1.xml-Table_1-Gene_symbol

Paper: PMC6104397
